Paper: PMC10164993
Source: Rummagene, which extracts columns of genes from supplementary tables. Genes are given as human symbols even where the study used another organism, and not in the table's order.

Column: Table_1.xlsx-Sheet1-Glycosphingolipid_metabolism-related_genes
Caption: This study contained 46 glycosphingolipid metabolism-related genes (GSLMRGs) from the Reactome database (**Supplementary Table S1**)  Click here for additional data file
Genes (15): GLB1L, GLA, ASAH2, ESYT3, GLTP, GLB1, ENPP7, GALC, SMPD1, ESYT1, ESYT2, CPTP, CERK, UGT8, STS

Column: Table_1.xlsx-Sheet1-Unnamed_1
Caption: This study contained 46 glycosphingolipid metabolism-related genes (GSLMRGs) from the Reactome database (**Supplementary Table S1**)  Click here for additional data file
Genes (15): NEU3, PSAP, ARSA, B3GALNT1, HEXB, SMPD4, ASAH1, SMPD2, SUMF2, GM2A, GBA1, SMPD3, SUMF1, B4GALNT1, HEXA

Column: Table_1.xlsx-Sheet1-Unnamed_2
Caption: This study contained 46 glycosphingolipid metabolism-related genes (GSLMRGs) from the Reactome database (**Supplementary Table S1**)  Click here for additional data file
Genes (15): ARSH, NEU4, NEU2, ARSD, ARSF, ARSL, ARSB, CTSA, NEU1, GBA3, ARSK, ARSI, ARSG, ARSJ, UGCG
